Gene lists read by software from the paper's tables and supplementary files (Rummagene). Names were converted to human gene symbols, whatever the organism studied; row order is not kept.

Genes (49): AKR1C3 ALDH5A1 ANLN ANO1 BUB1 C4BPB CCNA2 CCNB1 CDC6 CDH10 CDK1 CDX2 CENPE CEP55 CHGB CKS1B COL5A3 DEFB1 DKK1 ECT2 ENO2 FGF9 GALNT12 GRB14 HMMR HS3ST1 IGF2BP2 KIF20A KIF23 MAD2L1 OLR1 PCDH9 PCOLCE2 PFKM PLAU PLK1 PLOD2 PLS1 PRC1 PTX3 RELT SFRP1 SLC25A4 SPRR2B STC1 STC2 TOP2A TYMS UBE2T
Column: pone.0329622.s004.xlsx-7-14矫正-Benjiammini-Hochberg矫正-id

Genes (46): AKR1C3 ALDH5A1 ANLN ANO1 BUB1 C4BPB CCNA2 CDC6 CDH10 CDK1 CDX2 CENPE CEP55 CHGB DEFB1 DKK1 ECT2 ENO2 FGF9 GALNT12 GRB14 HMMR HS3ST1 IGF2BP2 KIF20A KIF23 MAD2L1 OLR1 PCDH9 PCOLCE2 PFKM PLAU PLK1 PLOD2 PLS1 PRC1 PTX3 RELT SFRP1 SLC25A4 SPRR2B STC1 STC2 TOP2A TYMS UBE2T
Column: pone.0329622.s005.xlsx-22EMT_全称集-fc1-49后-全过年龄等多因素46-gene

Paper: PMC12316279
